Paper: PMC12674289
Gene lists read by software from the paper's tables and supplementary files (Rummagene). Names were converted to human gene symbols, whatever the organism studied; row order is not kept.

Column: LABT_35_2309954.nxml-Table_2-Gene; LABT_35_2309954.nxml-Table_4-Gene
Genes (6): APAF1, CHST11, CLSTN2, CTH, PLCB1, PLCB4

Column: LABT_35_2309954.nxml-Table_5-Gene
Genes (7): APAF1, CHST11, CLSTN2, CTH, PLCB1, PLCB4, TEAD1
